Paper: PMC12857809
Source: Rummagene, which extracts columns of genes from supplementary tables. Genes are given as human symbols even where the study used another organism, and not in the table's order.

Column: NIHMS2134457-supplement-S1_Figures.pdf-0-Mφ
Genes (15): CCL5 CCR7 CD40 CD86 CXCL10 CXCL11 CXCL9 IDO1 IL1A IL1B IL6 IRF1 IRF5 KYNU TNF

Column: NIHMS2134457-supplement-S1_Figures.pdf-0-Mφ_1
Genes (45): ARG1 ARG2 CCL13 CCL17 CCL18 CCL20 CCL22 CCL24 CCL4 CD163 CD200R1 CD274 CD276 CLEC7A CSF1R CTSA CTSB CTSD EGF FASLG FCER2 FN1 IL10 IL1R2 IL1RN IL4R LYVE1 MARCO MMP14 MMP19 MMP9 MRC1 MSR1 PDCD1LG2 TGFB1 TGFB2 TGFB3 TNFSF12 TNFSF8 VEGFA VEGFB VEGFC VEGFD VTCN1 WNT7B

Column: NIHMS2134457-supplement-S1_Figures.pdf-0-Unnamed_0
Genes (14): CCL3 CCR5 CXCL10 CXCL11 CXCL8 CXCL9 IL12B IL12RB1 IL18 IL27 IL2RA IL2RB STAT4 TNF

Column: NIHMS2134457-supplement-S1_Figures.pdf-0-Unnamed_1
Genes (12): CCL13 CCR4 GATA3 IL10RA IL13 IL17RB IL33 IL4 IL5 MAF STAT6 TSLP

Column: NIHMS2134457-supplement-S1_Figures.pdf-1-Eosinophil
Genes (20): CCR2 CCR4 CCR5 CCR6 CCR7 CD34 CD44 CXCR4 IL10RA IL12RB1 IL13RA1 IL2RA IL3RA IL4R IL5RA ITGA4 ITGA6 ITGAX ITGB2 SELL

Column: NIHMS2134457-supplement-S1_Figures.pdf-1-Basal_Cell-fate1
Genes (20): AKR1C3 AQP5 CLDN7 FAM3D IFI27 KRT7 KRT8 LCN2 MDK MT2A RARRES1 S100A4 S100A9 SCGB1A1 SERPINB3 SERPINB4 SLPI TMEM213 TSPAN1 WFDC2

Column: NIHMS2134457-supplement-S1_Figures.pdf-1-Basal_Cell-fate2
Genes (19): ALOX15 ANXA1 CD55 CDH26 CLDN4 CST1 CSTB GSN IGFBP3 IGFBP5 KLF6 KRT6A NOS2 POSTN RAB11FIP1 SERPINB3 SERPINB4 SLC25A25 TXN

Column: NIHMS2134457-supplement-S2_Table.xlsx-Supple_Table3_Top_markers_and_c-Unnamed_1
Genes (251): ACAP1 ADCYAP1 ADIRF AGR2 AIF1 ANXA4 AQP3 AREG ASCL3 ATP6V0B AZGP1 BANK1 BATF BCAM BIRC3 BMX BPIFA1 BPIFB1 BPIFB2 BTG3 C1QA C1QB C1QC C6orf58 CAPS CCDC50 CCL17 CCL19 CCL22 CCL3 CCL4 CCL4L2 CCL5 CCNO CCR7 CD14 CD2 CD247 CD27 CD37 CD3D CD3G CD40LG CD52 CD69 CD7 CD74 CD79A CD79B CD83 CD8A CD8B CDC20B CFTR CIMAP3 CIMIP1 CLEC10A CLEC2D CMC1 CPA3 CPVL CSF3R CST1 CST3 CST7 CTLA4 CTSG CTSS CTSW CXCL8 CXCR4 CXCR6 DEFB1 DMBT1 DNASE1L3 DST DUSP2 EEF1B2 EREG F13A1 FCER1A FCER1G FCGBP FCGR3A FCGR3B FCN1 FDCSP FGFBP2 FGL2 FOXP3 FSCN1 FTL FXYD5 G0S2 GATA2 GATA3 GNG13 GNLY GOLM1 GPR183 GSTA1 GZMA GZMB GZMH GZMK H2AZ1 HCST HEPACAM2 HES6 HLA-DPA1 HLA-DPB1 HLA-DQA1 HLA-DQB1 HLA-DRA HLA-DRB1 HLA-DRB5 HOPX HPGD HPGDS ID1 IER3 IFI6 IFITM2 IGFBP5 IL1B IL2RA IL2RB IL32 IL7R IRAG2 IRF7 IRF8 ISG15 ISG20 ITGA1 ITM2A ITM2C JCHAIN KLF2 KLRB1 KLRC1 KLRD1 KLRF1 KLRG1 KRT15 KRT17 KRT18 KRT19 KRT5 KRT7 LAMP3 LCN2 LGMN LST1 LTB LTC4S LTF LYAR LYPD2 LYZ MAF MAL MARCKSL1 MMP10 MORN2 MS4A1 MS4A2 MS4A6A MS4A7 MSLN MSMB MT1X MT2A MUC1 MUC5AC MUC5B MX1 NAMPT NCOR2 NFKBIA NKG7 PCM1 PHLDA1 PIP PLD4 POSTN PPP1R14B PRF1 PTGDS RARRES1 RARRES2 RGS13 RGS2 RNASE1 RORA RPL32 RPS27 RPS29 RPS3 RSPH1 S100A12 S100A2 S100A8 S100A9 S100P SCGB1A1 SCGB3A1 SCNN1B SELENOP SERPINB3 SERPINB4 SFN SH2D6 SLC18A2 SLPI SNTN SOD2 SPMIP6 SPOCK2 SPON2 STATH STMN1 TCF4 TCF7 TCL1A TFF1 TFF3 TIGIT TIMP1 TMEM190 TMEM61 TNFAIP3 TNFRSF13C TNFRSF18 TNFRSF4 TPM1 TPSAB1 TPSB2 TSC22D3 TUBA1B TUBB4B VCAN VMO1 VPREB3 WFDC2 XAF1 XCL1 XCL2 ZFP36L2 ZG16B ZMYND10
